Paper: PMC11230759 (part 2 of 2)
Source: Rummagene, which extracts columns of genes from supplementary tables. Genes are given as human symbols even where the study used another organism, and not in the table's order.

Column: cm9-137-1603-s001.xls-Supplementary_Table_3-Unnamed_7
Genes (985): RPL21, HBA2, NT5C3A, SNF8, CYRIA, CNIH4, ANXA1, EEF1D, RPL23A, CCNI, RAB31, TMEM256, ZNF106, CKAP4, TREM1, ZFAND5, TGIF1, TNFRSF1B, EEF1A1, DUSP6, LPGAT1, CSF1R, SOD2, MAP3K8, POLR2F, CCZ1, UBE2L3, SYAP1, ELL2, GNA13, RPLP0, QKI, ATP6V1B2, COPA, SLC2A3, CHMP4A, FTL, PER1, PNRC1, MT-CYB, HNRNPR, RPL4, HIF1A, COPE, EEF1B2, ZFP36L1, MAT2A, LMO2, MCL1, LSM14A, XAF1, CASP1, TNFAIP3, LY96, MARCKS, FLI1, C9orf72, NLRP3, MOB1A, ADRM1, CSF3R, SERP1, IL10RB, CCL26, CD300E, THBS1, AHNAK, EIF3F, NAA20, MX1, IFI27, SECTM1, IL1R2, PLSCR1, HBM, PRNP, ACSL1, MYO1F, TRAPPC5, RNASET2, MBP, TMEM167A, SSU72, TLN1, ITGAX, MEGF9, DUSP1, KLF2, KIF22, HLA-DRA, GPR183, ARL4A, MYL12A, RPL28, OGFRL1, RPL18A, CD99, ANXA6, FPR2, KDM6B, SEMA4D, AREG, LSM3, RPL36AL, RPS3, EIF1, RGS2, JDP2, EAF1, ATP5F1D, BLOC1S2, NOSIP, HLA-DPA1, SUMO1, MORF4L1, ITGAL, FCAR, CYP1B1, CD86, SQSTM1, SEC11A, NDUFAF3, HLA-DMB, UFM1, AKAP13, PRR13, GNB1, PFKL, EIF3L, BST1, CYCS, FTH1, DONSON, STK17B, MAP3K2, UQCRH, RPN2, CD55, STAT1, RPL22L1, KCNE3, RPS29, HAVCR2, ANKRD13D, MYD88, CYBB, CLEC7A, BTG1, FAM120A, COMT, UQCRHL, TMEM170B, LILRB1, STAB1, RNF19B, LCP1, RGCC, HLA-DRB1, RPS2, RPS4Y1, PGAM1, CCR1, MT-ND3, PSENEN, RPS14, ADIPOR1, RPS8, NABP1, ACTB, RPS17, RNASEK, UBA52, ADAM10, TNFSF10, TYMP, NPTN, DSE, FOXN3, LIPA, DPYSL2, RABGAP1L, EIF3G, FGL2, DRAM2, JMJD1C, SP100, CYTH1, OTUD1, CMTM6, PTGES3, WIPF1, PLD3, CARD16, MIF, ITGB2, RPS12, FMNL1, RAB10, MT-ND5, EIF3A, GABARAP, MT-ATP8, HINT1, SOD1, TPI1, AIF1, CRTAP, ALOX5AP, ARF1, LIMS1, ACTG1, GIMAP2, RPL10, PLEK, TMEM219, PTPRC, ETS2, SNX27, ARPC3, S100A4, IFITM1, SELENOK, UQCR10, VAMP8, BID, SPCS2, RBM3, COTL1, FCER1G, IRAK3, PLAAT4, TSC22D3, MICOS13, NR4A2, PTP4A2, ATP5MF, TOMM7, FRG1, TUBA1A, IER2, PFKFB3, RFLNB, SAT1, RPS5, C12orf57, BCL2A1, RPL22, BAZ1A, VAPA, GTF3C6, RBX1, ARPC2, SH3BP5, CAPZA2, IL10RA, TAGAP, RBIS, RBP7, RPL26, COX6C, PKM, SKIL, TPT1, FCN1, IFI44L, RPL24, SELENOH, CXCR4, FUS, S100A12, IVNS1ABP, YWHAQ, INSIG1, FBP1, AIMP1, VCAN, IRF7, VEGFA, EREG, EML4, CIMAP1B, MPLKIP, NDUFC1, CTSD, EMB, ACSL3, LEPROTL1, UNC93B1, KDM7A, NME3, PSAP, CD74, LSP1, DNAJC4, RPLP2, NDUFS5, MYL6, SERPINB1, MX2, FOXO3, RSRP1, RNF149, UBALD2, MT-ND4L, GAS7, DNAJC15, NUDT21, RGS10, UBL5, LRRK2, UQCRB, ATRAID, ARPC5, CD36, EPSTI1, ETFB, RIPK2, BHLHE40, UBXN1, MAFB, OTULINL, BACH1, FKBP1A, STX7, CD68, GABPB1, TMEM154, AZI2, CSNK2B, MACROH2A1, UTRN, NAAA, MPP1, HMOX1, TUFM, FKBP8, ACTR3, CCL3L3, UBE2D1, NFKBID, BAX, CSF2RA, ZNF524, ITGAM, ARID1A, CD302, SMAP2, ZFP36L2, ADCY7, RPS13, CX3CR1, PCBP1, HNRNPL, LGALS9, FCGRT, VAMP5, HMGB2, TMEM14C, PSMB9, DEK, NMI, IER5, TUBA1B, WDR74, SCAND1, N4BP2L2, TMEM230, CCL4L2, CFLAR, RILPL2, TOB1, NAMPT, MSN, COX6A1, KLF6, ADGRE5, TRIM22, SNRPG, NSA2, BLOC1S1, S100A8, PSMB3, RPS7, LAMTOR2, NKG7, CCNH, H3-3A, CD14, DDX17, STXBP2, ZC3H15, TOP1, RNASE2, ASAP1, SCO2, DOK2, HERPUD1, CSNK1A1, SLC43A2, VDAC3, ASGR1, TM2D3, ASAH1, ATOX1, IRF2BP2, LY6E, MIDN, S100A10, RUNX1, MS4A6A, KIAA0930, RIPOR2, YWHAE, SNAP23, PGK1, TNFSF13B, WAC, MYH9, ATG3, ZFP36, PCGF5, RASSF4, FXYD5, RPL7, PARP14, GADD45B, CTSS, MTPN, CNIH1, LYN, RNF213, GABARAPL1, MGST1, RNF13, PRDX2, PIAS1, NBPF14, PURB, RPL30, OSCAR, PTCH2, RPS27L, GIMAP4, TMPO, RASSF3, SNRPD2, RPL13, F13A1, ATP2B1, SHISA5, CTNNB1, RNPEP, RBPJ, GAPT, CMIP, DPY30, MKRN1, MGAT1, LENG8, IFNGR2, PECAM1, RPL36A, LSM5, KLF13, SNRPF, C1orf162, B2M, RPL9, SRSF3, S100A11, GPBP1, RPS3A, TCOF1, CFL1, BCL6, YPEL5, RPL23, KCTD12, RHEB, SPTSSA, CXCL8, RPL10A, EMP3, SNX6, TGFBI, SRSF9, PSMA3, STAT3, ACAP2, DDT, ATP5MK, CHD1, PSMB10, TMBIM6, ALDH2, SERINC1, ARHGDIB, RAB11A, IK, BASP1, IL2RG, PIK3AP1, PDIA3, LILRB2, HLA-B, HMGB1, RNF181, SAMSN1, ATP1B3, PET100, TRIB1, NAGA, SNX10, OLR1, SMIM26, HACD4, DECR1, PAXX, FKBP5, ADI1, TAGLN2, IGSF6, HSP90AB1, CD163, SP110, EIF3M, RPL27, DUSP23, LILRA2, TES, ISG15, GRINA, SPATA13, SERF2, CHCHD10, NHSL2, TMED9, LGALS2, ACTN1, LTAP1, BEST1, SEMA4A, METTL9, CSTB, ATP13A3, BLVRB, TAF9, EIF1AY, SIK1, CREB5, CEBPB, CD37, KGD4, CALCOCO2, YWHAB, MT-ND1, HLA-F, HBB, LAP3, NFKB1, TAF1D, CFP, IFITM2, IFI35, S100A9, RPL17, HBD, CIRSR, DNAJA1, TPPP3, DMXL2, PNP, NONO, ANKRD12, TBCB, CD46, EFHD2, STK4, FCGR2A, H2AJ, PILRA, OAZ2, RAB32, NOP10, MCEMP1, IFI44, CTSC, NCF2, LARP7, HMGN1, COX6B1, NFIL3, AKIRIN2, CTDSP2, PYGL, RTN3, NDUFA6, RPS15A, CCL4, PLIN2, HLA-A, ARL5A, UBE2K, UQCR11, HLA-E, MT-ND4, VPS13C, PRKCB, PTGIR, PCMT1, HLA-C, ATP2A2, CEP350, TMEM107, MYDGF, CSRNP1, SELENOT, PNISR, CTSH, HLA-DMA, CDC42EP3, BRI3, LYZ, NDUFS2, ANXA2, CORO1A, RPS16, PABPC1, EHD1, ANAPC11, TRAPPC1, ADA2, RAB27A, IER3, APOBEC3A, RPS6, TAX1BP1, AP1S2, ARID4B, GNAI2, CALR, TGFB1, C19orf38, RPS28, ADD3, ATP6V0B, PTPN6, MPEG1, POLR2E, SMCO4, FLNA, TPM4, HNRNPU, MT-CO2, ACADVL, SRP9, NACA2, NBEAL1, RPS24, SDHC, NR4A3, RPL3, TMEM123, OSM, TRA2B, SLC25A37, SLC7A7, PNPLA8, RPL15, PPIF, GPX1, BANF1, AGFG1, SAMHD1, TBCA, TRIR, CAPZB, PUM1, PAIP2, NDUFB6, TNFAIP2, RPS11, EVI2A, CD4, RNH1, ADAR, EP300, RPLP1, PRAM1, TKT, CDKN2D, TMX4, OAS2, CST3, EIF4B, CYTIP, LGALS1, NUCB1, EIF5A, IFI6, FPR1, FOLR3, OGA, ENTPD1, NAIP, PAK2, HLA-DPB1, CALM2, CALHM6, RASGEF1B, C5AR1, ATP5F1E, PAK1, CAPG, VIM, TMEM165, CLEC4E, UPP1, LMNA, HLA-DQA1, COA3, MRPL23, FYB1, CLEC4A, NUP214, CLEC10A, CBX3, JAML, PSME2, RHOG, ATP5PO, ARHGAP30, RHOC, PTP4A1, SLC11A1, SELL, JAK2, SMCHD1, EIF3H, NFKBIA, FOSB, CD47, FOS, TLR4, MAP2K1, LST1, PDE4B, JUNB, MT-CO3, PTK2B, RPL35A, PPIB, ICAM1, TRAF3IP3, NINJ1, GPX4, ATF4, IFITM3, TIMM8B, PARP9, RPL39, RGS18, CD63, RIOK3, WARS1, SERPINA1, IRF1, CHCHD2, RAC1, CDK2AP2, NDUFB8, TIMP1, EIF5B, C1orf56, DHRS7, GNAS, POLR1D, FKBP2, MXD1, SAP30, NACA, PPP1R15A, CIAO2B, RPS20, TMEM50A, SGK1, PSMA4, C3AR1, CLK1, EHBP1L1, WSB1, CLEC12A, ZNF90, SSNA1, NADK, ARPC1B, NPC2, CYC1, UBC, RAB8A, CD48, HIPK3, NDUFB2, RBM39, B4GALT1, HBEGF, NAGK, ITM2B, ATP5MGL, EIF4A2, PLBD1, UBE2L6, ATP6V1A, RPL8, OGFR, VPS29, TLR2, TMSB10, RPS26, RBM47, RNF130, GCA, TXNIP, CARS2, CD53, HLA-DRB5, GNAQ, PELI1, GNLY, ANKRD44, SLA, RNF144B, KLF4, JARID2, RNF138, SOCS3, ATP5MJ, RAP1A, VDAC1, PHF11, TMA7, CD52, NCKAP1L, TIMM13, CSGALNACT2, PFN1, ATP5MC1, CASP4, CTDSP1, ZEB2, PLAC8, NFKBIZ, MT-ATP6, MIS18BP1, CD1C, WASHC4, HLA-DQB1, TRIM38, GLRX, LILRA5, LIMD2, CEBPD, ATP6V0D1, QPCT, CFD, PLAUR, CES1, CDC37, SH3KBP1, ENO1, SRGAP2C, RPL27A, LAPTM5, NCF1, FBXL5, ID2, LRRC25, SRSF2, RASSF5, DENND3, VMP1, NKTR, RPL6, CRIP1, SCAF11, TLE4, SPI1, NIN, ANPEP, PHACTR1, BLVRA, FAM133B, PLEKHO1, RAB5C, ERP29, WDR83OS, SSH2, TAMALIN, DRAP1, POLR2K, TXN2, CDC50A, YPEL3, RPS23, EGR2, PSMB6, SEC61B, RETN, G0S2, NEDD8, CCL3, PTGER2, HNRNPAB, MT-CO1, SDHB, CORO1B, FOSL2, RPS18, ZBTB43, JUN, H3-3B, AHR, MRC1, RPL34, IFI16, OAS1, YBX1, CPPED1, CIB1, EIF1B, THBD, MEAF6, SLC2A6, RPL37, HNRNPA1, FN1, MEF2A, CREBRF, AGTRAP, TIMP2, RAP2B, CSTA, SRGN, SYNGR2, MRPL41, CNBP, AHSP, MNDA, EVI2B, COMMD6, MAP1LC3B, APRT, NDUFAB1, CD44, NDUFA12, LYST, LTB, COX5B, RPS27A, LYPLA1, UBE2R2, TRMT112, HLA-DQA2, MRPS21, ZNF331, LGALS3, GAPDH, ERBIN, CD83, OAS3, APBB1IP, CDV3, RBM23, TFRC, PTPN18, RPS19, IL1B, SSB, JUND, HBA1, TET2, SH3BGRL3, PPP1CB, IRS2, MAP3K1

Column: cm9-137-1603-s001.xls-Supplementary_Table_4-Supplementary_Table_4_The_marker_gene_list_of_ten_clusters_for_monocytes_macrophages
Genes (988): LEPROT, SF3B5, MRPL33, AREG, MEGF9, SAMHD1, DECR1, ITM2B, LSM3, TMEM147, H1-10, CCL3L3, SELENOT, COX17, CHURC1, AP1S2, CYC1, LDHA, MBNL1, TMEM258, SNRPG, PSMB8, LSM6, PLAAT4, PRAM1, RPS24, RAP1A, PET100, RNF130, RTN4, B4GALT1, INSIG1, TSPO, DENND10, IFI44L, CHD1, CXCL8, PPP1CA, KLF6, DAZAP2, GRK2, KCNA5, NECAP2, CXCR4, FCN1, XRCC5, PFN1, SH3BGRL, TMEM230, CD300LF, CTSL, RNH1, SRGN, TUBA1A, CD93, RPL41, MYL6, RXRA, WIPF1, RPS27, NAGK, HHEX, NACA, LRPAP1, DSTN, IFI30, FBXL5, PTPN6, HSPE1, ZFP36L1, ADISSP, CAPZA2, ATP6V1F, C19orf38, SELL, HNRNPF, RHOB, SLC7A7, SET, IFI27L2, CBX3, IRF1, NOP53, RNMT, RAC2, CFL1, VPS29, NFKBIZ, SAT1, NBEAL1, SAMD9, NDUFB1, ZNF106, TNFSF10, NCKAP1L, LY86, XBP1, DDX18, CDK2AP2, TBCB, SIVA1, PPP2R5C, SYNGR2, PTBP3, CSF3R, SNRPC, RNF213, CREB5, PNISR, MKRN1, SMCO4, TUBB, GNAS, CDA, FAM133B, ADGRE5, PNRC1, PSMB10, FYB1, ACTG1, RBM3, S100A11, PLSCR1, GPSM3, UBXN11, RAB31, ROCK1, PSMB1, TMEM50A, CRTAP, HSPA8, RPL8, CFP, TNFRSF1B, LAMTOR1, CD48, DRAP1, BLVRA, PSMG2, NUDT16, FLNA, PLBD1, ICAM2, MOB1A, SLC2A3, CLTA, EIF6, NDUFA5, ACTR3, LYPLA1, GNS, RPS14, GIMAP4, CARD16, USP15, ARHGEF1, CAMK1, LRRFIP1, ISG15, ARPC4, SRRM2, VCAN, UBE2R2, CHD9, RALB, SELENOS, COMMD6, APOBEC3A, ATP5F1D, CD86, PGAM1, RALY, SKP1, KGD4, XRCC6, TCF7L2, SYTL1, JUNB, NT5C3A, SRI, OAS1, QPCT, PARP14, KLF3, MS4A7, ISCU, CKAP4, GNG5, IFI27, TBC1D10C, RHOA, RAP1B, RPL18, GAPT, EMP3, RPL37, CYBB, CHMP4A, TRAF3IP3, PSMD8, SCO2, NDUFB11, ZNHIT1, PPP1CC, ANXA5, ARPC2, TGFBI, NDUFA12, TMEM107, TMEM160, HNRNPM, MYH9, GNAQ, CCDC12, SGMS1, MDH2, HLA-F, CTNNB1, C9orf78, LUC7L3, MT-ND1, CYTIP, ANXA2, AP3S1, FMNL1, UBC, NLRP3, JUND, MAP2K3, WASHC4, HLA-DQA1, MAPKAPK3, LIMS1, CCT5, HCK, XAF1, OCIAD1, BID, ASGR1, STAT2, CD300A, GAPDH, CAPG, ZFP36, BSG, RHOG, PSME1, COX6B1, ID2, KYNU, NPC2, WDR11, IL10RA, CORO1A, RPL35A, POLR1D, RPS29, HLA-DMA, CLIC1, CNIH4, ARPC1B, IRAK3, RETN, C3AR1, ARLN, CTSH, IER2, ATRAID, PPP1R7, DUT, IGLL5, IFI44, GTF2H5, RBX1, PCBP2, MGST1, VAMP5, PKN1, EIF3M, SNU13, RSRP1, MRPL23, SMAP2, ZNF207, MYO1F, SRSF5, YBX1, PCBP1, NAMPT, LILRB1, PARP9, WSB1, EMB, ZNF385A, ICAM3, GPBAR1, ARL6IP5, CXCL16, DDAH2, FOSB, RPS21, LSM14A, HIF1A, HACD4, BBLN, POLD4, SLC16A3, UBE2J1, CASP4, COXFA4, WARS2, GPX4, PIK3AP1, PDIA3, RPS16, CALR, RPS15A, RPL39, LPAR6, PJA2, RPS3, OAS2, HLA-E, ITGB1, MIEN1, CDC42SE1, RPS13, EIF4A2, CNBP, SLC2A6, TUFM, WAS, RNF149, UTRN, UBXN1, UQCRB, MTSS1, MCEMP1, MARCKS, TAGLN2, SP100, BST2, SKAP2, LILRA5, MAFB, LARP7, TRIM22, HSD17B11, CSK, SRSF7, HBB, LY6E, DNAJB6, MYO9B, FGD2, SCP2, CRIP1, MTPN, RPLP2, TIMP1, REL, FXYD5, FKBP8, SERPINA1, ME2, ATP5MJ, MCUB, SLC25A51, GIMAP1, HLA-DRB1, EREG, VSIR, CLEC12A, C5AR1, MX2, BLVRB, CASP1, POLR2L, PRKAR1A, PSMD4, TNFSF13B, STX10, KLF2, HLA-DRB5, MT-ND5, COX4I1, MT-ATP6, TNFAIP2, RASSF5, JPT1, GPCPD1, GADD45B, RPL7, CYP1B1, IGSF6, RTRAF, SOD2, MS4A6A, HBM, LGALS2, NDUFB4, ISG20, CALM2, RPL10, UBE2I, TNFAIP3, SCIMP, CHCHD10, IRF7, TMED10, SCAND1, H3-3B, ERP44, RPL22, FGR, MGAT1, POU2F2, EIF1, MYD88, IQGAP1, ELOB, RNF181, CTSD, IFI16, YWHAQ, IFIT1, RPS8, VTI1B, TMEM59, SNAP23, HLA-A, MACROH2A1, PSME2, FCGR2A, SNRPB2, FOS, S1PR4, PSAP, FLI1, TPP1, JCHAIN, DDX6, JAML, CLEC4A, PSMB9, MIF, RPL12, UCP2, LGALS9, COX6A1, GPX1, RPL32, LAP3, NMI, CDC50A, DEDD2, FCGR3A, PFDN5, LYN, WDR74, YWHAE, IFI35, TBXAS1, SON, LILRA1, HLA-DQB1, DMXL2, RASGRP2, TSPAN14, RPS20, PTMA, NR4A2, CSF1R, RPL27A, ATP6V0E1, IRF2, CSTB, NOP10, LNPEP, RAB11FIP1, ANXA11, RABGAP1L, PTGES3, FOLR3, HCLS1, BAX, RPS12, DRAM2, C6orf62, FGL2, IFIT2, TMEM176A, TES, CELF1, RBP7, EPSTI1, ACTB, TSC22D3, HMOX1, GSTP1, IFNGR1, GMFG, SSR2, CSTA, TPI1, HNMT, PDLIM5, ZFAND5, CMTM6, ARL6IP4, HMGB2, NUMB, ITGAL, LIMD2, BCL2A1, CD68, POMP, ZYX, STX11, ADA2, RAB11A, ATG3, RPS27A, KCTD12, SSB, ABI3, LTA4H, H2AJ, MORF4L1, APLP2, THBS1, RPL36A, STAT1, FIS1, C9orf72, EVI2A, SUMO2, ANXA1, MYL12A, ZEB2, SMS, PGD, MIS18BP1, SDHB, GPR65, CD79B, SERPINA11, CSNK2B, EIF3G, CKB, CHLSN, HBA2, CKLF, MYL12B, TUBB1, HNRNPU, AP2A1, MPC1, RPL11, PCGF5, LRRC25, HLA-B, MT-ND4, MT-CO3, DUSP11, SLC66A3, PLAUR, STK4, GSTK1, TXN, LCP2, PFDN2, GADD45GIP1, ANKRD44, HNRNPDL, ABRACL, IFIT3, RPS26, FTL, H3-3A, OAS3, MAP3K1, CDC42, ADAR, MPEG1, SCAF11, CD36, IL17RA, TAX1BP1, TRIR, LSP1, NDUFA6, MT-CO1, BLOC1S2, MBD2, PTGS2, NOTCH2, S100A12, DOCK8, TMSB4X, PYCARD, SERPINB1, HLA-DRA, JUN, N4BP2L2, DYNLRB1, METTL9, DDX51, LIPA, STXBP2, ANP32A, GUK1, NKTR, RPS10, CD53, RPS27L, EIF4EBP1, COTL1, EVI2B, ARF6, NKG7, RPS2, PPP1R18, ARHGDIA, RPL36AL, RPL17, ARL4A, UBE2B, RPL27, REEP5, TRIM38, SNX31, CYTH4, SAMSN1, RPS18, GDI2, SLC31A2, DPEP2, GRN, HBD, CD52, PRR13, NCF1, RPL23, RPS6, ITGAM, RPS4X, GBP1, SSNA1, PRELID1, SH3BGRL3, NAP1L1, PLP2, RPS19, TMEM123, IRF2BP2, RAB10, EVL, CDKN2D, AHSP, DYNLL1, WDR83OS, CORO1B, CIRBP, RPS28, SOD1, PAG1, VAMP8, MCL1, TCIRG1, NINJ1, RPS4Y1, CES1, ARID4B, HADHA, PPP4C, MYO1G, OGFR, CLEC7A, RGS2, ANKRD12, TMCO1, TMC6, TALDO1, S100A8, MT-CYB, CYRIB, ZNF706, ITSN2, HM13, WASF2, DDX5, EIF4A1, CAPZA1, CD164, LRRK2, RPL36, SNX21, RSL1D1, CCNY, SLC38A2, CWC15, ATP5F1B, GIMAP7, CD37, CAP1, RPL14, CUX1, MZB1, CLTB, NICOL1, MEF2C, LGALS1, TPT1, UBE2L6, NDUFV2, RPL13A, ALDOA, RGS19, HLA-DPB1, SRSF9, PPIB, LGALS3, ERICH1, MNDA, IFNAR2, CD47, IFITM2, CMTM7, RNASE2, ADAM17, SLC25A5, TUBA1B, CAPZB, HSP90AA1, EIF3I, ARPC3, TMSB10, RAP2B, TYMP, CD74, GCH1, LILRA2, EIF2AK2, RPL37A, KLF4, TAOK3, RPS3A, SEC61G, MT2A, RGS18, G0S2, ATP5PD, RPL13, PLAC8, SAP18, BLOC1S1, CCNI, RPS17, CD14, HSBP1, UNC119, M6PR, PILRA, CIRSR, UBA52, TMBIM4, ATP6V0D1, SNX2, CDKN1C, IFITM3, DHRS7, PRDX6, RNPS1, CCDC121, UBB, MYADM, CAST, ARF1, CYCS, BANF1, LTB, SSPN, GBP4, CDC42EP3, NAAA, OAZ1, PPDPF, SP110, MSN, SSH2, THBD, SH3GLB1, S100A4, SELPLG, IFITM1, SMIM26, DYNLT1, PAIP2, TYROBP, OSTF1, HLA-DMB, DAD1, B2M, ARHGDIB, ALOX5AP, SNX3, PKM, LAPTM4A, TGFB1, CIB1, TMED2, RPS23, ARPC5, TXNIP, PTPN18, HLA-C, NDFIP1, PSMA4, CELF2, DUSP6, CALHM6, ZBTB7A, WARS1, CX3CR1, HIGD2A, BNIP3L, BAZ1A, LYZ, LYPD2, LDHB, TMEM165, RPL9, C1orf162, GBP2, RPL34, ATP6V0B, S100A9, PPT1, DPP7, RIN3, GABARAP, THEMIS2, RAB8A, RHEB, WDR1, VASP, UQCRC2, GNG2, CHMP5, SSR4, SNX6, GNAI2, RNF13, LEPROTL1, MAP3K8, ASAH1, MS4A4A, TESC, SPCS2, IL1B, CAT, GHITM, CPPED1, C11orf58, SNRPB, LAPTM5, AHNAK, CEBPD, FAM110A, GCA, NDUFA1, BTG1, EFHD2, IFI6, ATP1B3, IRS2, PSMB7, POLR2J, NOP9, CPVL, RAB5C, H2AZ1, FAU, FCER1G, MX1, PTPRC, SERINC1, SPI1, RPS11, HMGN2, SH3BP2, VMP1, OST4, CFD, LILRB2, DOK2, CTSB, DNAJA1, BRI3, BIN2, ITGB2, COX5B, GNB2, CNIH1, CCT4, FTH1, PTP4A3, ARRB2, PTP4A2, CAPNS1, RHOC, GIMAP2, TM9SF2, CLEC4E, KMT2E, IDH3G, RIPOR2, SPN, BCAP31, HLA-DPA1, SAMD9L, FOSL2, C12orf57, VIM, RPL35, RPLP1, S100A6, SNX17, PDIA6, TMEM176B, SNX18, MAP3K11, LTAP1, RPL26, EZR, CD300E, NFKBIA, KDELR2, MRPS18C, ADGRE2, CST3, MIDN, CYBA, TPM3, GYG1, PECAM1, SARAF, HBEGF, CYRIA, BST1, IER5, SLC25A6, MXD1, LST1, KIF5B, SRP9, RPLP0, CD99, CEBPB, DYNC1I2, OAZ2, AIF1, DPYSL2, FKBP1A, RPSA, SF3B2, ZFAND6, MT-ND3, CTSC, RAC1, HBA1, CLEC2B, RNASET2, PRDX1, ARF5, PGK1, RAD21, DUSP1, LYST, RARA, TMEM9B, RGS10, IVNS1ABP, MARCKSL1, CTSS, HNRNPD, RNASE6

Column: cm9-137-1603-s001.xls-Supplementary_Table_4-Unnamed_7
Genes (971): CD53, HIF1A, CPPED1, IRF2, CELF1, LILRA2, ZFAND5, MT-ND4, NOP10, KDELR2, CSTB, SLC2A6, COXFA4, EMB, ARF5, RPL13A, UCP2, FKBP8, CFD, RPS23, RPL27A, RAD21, SNX3, RPS10, PPP2R5C, REL, CXCL8, HNRNPF, PSMB8, RBP7, DHRS7, SRGN, HMGB2, SSB, CLTB, IFITM3, MIF, MPC1, G0S2, IFI27L2, TRIR, KGD4, COX5B, DMXL2, ALDOA, WSB1, CD52, NUMB, IRS2, SKP1, CTSS, NDUFA12, ATP6V0E1, CLEC12A, ARHGDIB, TPI1, STK4, LTAP1, SLC38A2, EIF2AK2, GNAI2, SSH2, TXN, ZEB2, BID, RPL36, COTL1, DDX18, CAP1, NMI, PAIP2, MDH2, CD300E, RPLP2, MACROH2A1, SRSF9, CAPZA2, C5AR1, IFI35, ERP44, LYPLA1, SAMD9L, PRAM1, SERPINB1, TMEM230, SSR4, ACTG1, CLEC4E, MYD88, ANKRD12, CCT5, RPS2, ABRACL, SLC7A7, RPS8, H2AZ1, PSAP, SNU13, LY86, JAML, DDX5, OAS3, SAP18, THEMIS2, C11orf58, CYC1, HLA-DRA, PFDN5, SH3BP2, N4BP2L2, TNFSF13B, CEBPB, MT-ND1, CD47, RPS4X, ATRAID, PCGF5, DOK2, ARPC4, NKTR, HBA2, CD99, FOSB, SPI1, EIF4A1, TUBA1A, RBX1, MARCKS, RPS19, IFI30, YWHAQ, ARPC5, ZNF706, CARD16, PTMA, AHSP, AP1S2, KLF2, YBX1, IFNGR1, RPLP0, ANKRD44, B4GALT1, SAMD9, NFKBIA, MBD2, CSF3R, PNISR, SELL, SPN, RNMT, CYRIA, TCIRG1, NECAP2, HBD, ARPC1B, GPBAR1, CTSD, CAMK1, RPLP1, SRRM2, LDHB, VAMP5, SKAP2, TIMP1, ARHGDIA, PLBD1, CAPZB, ATP5MJ, CLTA, CAST, RNF13, HSD17B11, TNFAIP2, PTBP3, POLR2J, OAZ1, ZNF106, CTSH, RPS27, RNF213, HSPA8, MT-CYB, H2AJ, CLEC2B, VCAN, JPT1, PDIA3, RASSF5, EIF3I, FTL, RHOC, SRI, LAPTM5, NACA, GPX4, SARAF, CYBA, HSPE1, COX6B1, CDK2AP2, VIM, PPP4C, NDUFA5, RPL35A, TRIM38, GNB2, LRRK2, ADGRE2, DYNLL1, MS4A4A, FGD2, SF3B2, IFITM1, DAZAP2, CES1, LARP7, NOTCH2, UBB, HLA-DRB5, STAT1, GRN, ITGAM, VSIR, GIMAP2, NINJ1, FLNA, RPL37, HNRNPDL, ITGAL, STX10, ITM2B, PAG1, MYO9B, CLIC1, GNG5, SMAP2, MS4A7, PTGS2, RPL7, SERPINA1, MT-ATP6, SMCO4, SLC16A3, HLA-DPB1, EIF6, RPS3A, TMEM165, TESC, C1orf162, TCF7L2, PLAC8, MCUB, M6PR, WDR74, HLA-B, GNAQ, GRK2, C3AR1, SELENOS, BAZ1A, CCNY, CAPNS1, RPS29, KLF4, TMEM50A, BBLN, MORF4L1, LAP3, ELOB, LILRA1, GUK1, CLEC7A, CST3, BLOC1S2, IFI44L, ASAH1, RPS4Y1, WASF2, SCP2, CD79B, EPSTI1, RGS19, HACD4, EIF4A2, PSMA4, NUDT16, PPP1CA, CAPG, CD164, SNRPC, ASGR1, RPS21, WDR11, EVL, RPL10, HMGN2, LPAR6, FCGR2A, TMSB10, DEDD2, ROCK1, RPL41, PLP2, GAPDH, TMSB4X, FOSL2, MEF2C, BLVRB, CNBP, IL10RA, ADGRE5, CUX1, TYMP, RPS15A, WIPF1, RPS27L, HBB, ATP1B3, KMT2E, RPL26, CIRBP, TNFAIP3, NDUFA6, RAB10, LGALS3, LILRB1, PKM, DECR1, SLC66A3, TMED10, RPL14, ZNF207, SH3BGRL3, SIVA1, TAX1BP1, ZNHIT1, SLC25A6, HBM, ARID4B, TMED2, NAGK, GCH1, INSIG1, S100A11, SUMO2, MTPN, RARA, MYL6, PET100, GBP4, RPS3, RPS20, HMOX1, CTNNB1, PCBP1, HLA-F, H1-10, CCL3L3, GBP2, LUC7L3, SCIMP, MYL12A, IFITM2, CALM2, UBE2B, PTPRC, RTRAF, PKN1, TMEM107, HSBP1, PGAM1, SP100, RPS17, LSM3, EIF1, RAB11FIP1, TGFB1, IER5, IL17RA, IRF2BP2, ZBTB7A, OSTF1, LRRFIP1, BST2, PRDX1, BSG, MAP3K1, LNPEP, CYP1B1, PTP4A3, NFKBIZ, DUSP6, CHMP5, CDC50A, MT-CO1, LYZ, TMEM176B, MX1, BTG1, CXCL16, SELENOT, FAU, PGK1, HLA-DQA1, UBC, MRPS18C, BNIP3L, LIMD2, IGSF6, BRI3, LRRC25, CYCS, RPS28, SELPLG, EVI2A, PIK3AP1, AP2A1, VTI1B, LAMTOR1, MYADM, CHD9, CD48, GBP1, CD37, CPVL, LILRA5, UBE2R2, CXCR4, POMP, SERINC1, LSM6, DDX6, BLVRA, RPS27A, UBA52, HM13, NDUFB4, ICAM2, CHLSN, LGALS9, THBS1, EIF4EBP1, CCNI, MEGF9, GMFG, CDC42, FKBP1A, HBA1, LYN, RAC2, MPEG1, DOCK8, RNASE2, MYO1F, PILRA, HHEX, ISCU, DPEP2, SCAF11, PTP4A2, RBM3, CTSL, LYST, RGS10, TMEM59, SDHB, ATP5PD, PSMD8, AHNAK, UNC119, MAP2K3, DNAJA1, NCF1, ATP5F1B, MT2A, RPS18, HNMT, ATP6V0B, PPP1CC, NAP1L1, PSMB1, PSME1, HLA-E, ZFP36, MOB1A, ATP5F1D, KIF5B, SAMSN1, SOD1, C9orf72, MYL12B, QPCT, S100A9, RXRA, GAPT, GDI2, LGALS1, TM9SF2, CCT4, PSMD4, RNF181, MAPKAPK3, DUT, MYH9, SAT1, FOS, KLF6, APOBEC3A, ANP32A, NOP53, MCEMP1, RPL36A, TMCO1, MIEN1, GCA, ARPC2, CCDC12, PDLIM5, TMEM9B, LTA4H, MGAT1, C6orf62, CD68, IVNS1ABP, RAB5C, RSL1D1, HIGD2A, STXBP2, MIDN, TAOK3, XBP1, GADD45B, IFNAR2, PSMB9, PRELID1, WAS, SNAP23, TBXAS1, NDUFB11, JUND, RAB11A, ZYX, UBE2J1, CORO1B, SNRPB2, FAM110A, CKAP4, SP110, CDKN1C, LRPAP1, AREG, MRPL33, FXYD5, CLEC4A, SNX18, CD74, OGFR, IFI44, ANXA5, ARF6, PDIA6, RAC1, RPS14, ABI3, S100A6, NDUFB1, LEPROTL1, CNIH1, RHOB, METTL9, ARF1, LY6E, RPL22, XRCC5, HNRNPD, TBC1D10C, ALOX5AP, RPS26, CHMP4A, RNF130, B2M, RPL34, RPL32, HLA-DRB1, MS4A6A, PTGES3, PLAAT4, CKLF, OAS2, TGFBI, IDH3G, EIF3G, SH3BGRL, GIMAP1, ISG15, DYNLRB1, MRPL23, EREG, IL1B, RPL13, WARS1, RPS24, ATG3, PECAM1, CASP4, GPR65, RHOA, RHEB, TMEM258, SLC2A3, SSR2, KLF3, LEPROT, BCL2A1, CD86, GTF2H5, UTRN, MNDA, POLD4, SRSF5, APLP2, SMS, RIPOR2, SYTL1, VMP1, PSMB7, MAFB, GNAS, RETN, RNPS1, SF3B5, POU2F2, LTB, CNIH4, PARP9, S100A4, PRR13, FAM133B, NDUFV2, CTSC, SCO2, ADISSP, CYBB, HNRNPM, RPS11, PSMG2, GIMAP4, TUBB, CTSB, CDC42EP3, UQCRC2, DNAJB6, TPM3, SNRPB, ITSN2, VPS29, DYNLT1, RPS13, HADHA, CD300LF, CIRSR, CD36, CD14, SNX17, RAP1A, CMTM6, FCER1G, FLI1, ADAR, DUSP1, TRIM22, DRAM2, TYROBP, TALDO1, GPX1, RPL39, KYNU, MBNL1, TNFSF10, HLA-DQB1, GNG2, DAD1, ICAM3, ME2, RHOG, CELF2, CHURC1, WASHC4, CHCHD10, RAP2B, NAMPT, ACTR3, GADD45GIP1, STAT2, RALB, LDHA, RSRP1, IFIT1, ARL6IP5, TMEM123, CIB1, DDAH2, OAS1, CKB, UQCRB, ZNF385A, GSTP1, RPL8, NLRP3, ISG20, PNRC1, FIS1, IRAK3, NPC2, GPCPD1, RPL37A, CD93, DENND10, DPYSL2, ATP6V0D1, TUBA1B, CASP1, SNX2, MIS18BP1, PCBP2, SRSF7, TMEM160, RPSA, RTN4, AIF1, CYRIB, PFDN2, SRP9, C19orf38, CFL1, WDR83OS, RPL12, KCTD12, GIMAP7, NICOL1, SYNGR2, HLA-DPA1, EMP3, GPSM3, JUN, DPP7, RPS16, PARP14, TES, HLA-A, PPP1R7, BCAP31, PTPN6, ID2, BLOC1S1, CALHM6, FGL2, TPT1, HNRNPU, TSC22D3, ARLN, GYG1, RAP1B, HLA-C, CAPZA1, MTSS1, XAF1, PFN1, RPS12, FYB1, LSP1, RPS6, PTPN18, JCHAIN, COMMD6, RGS2, MYO1G, DYNC1I2, SLC25A5, RPL23, SLC31A2, TSPAN14, CX3CR1, LSM14A, MT-ND5, C9orf78, ANXA1, HBEGF, LIMS1, WDR1, POLR1D, BAX, CFP, RNASET2, RPL11, FMNL1, PGD, RALY, MZB1, SET, GABARAP, NR4A2, IQGAP1, TXNIP, PLAUR, TMC6, IFI6, TNFRSF1B, MGST1, GHITM, MSN, IER2, PPIB, TAGLN2, NDUFA1, VASP, IGLL5, XRCC6, CHD1, HCLS1, HCK, TSPO, FTH1, SEC61G, STX11, CYTIP, RASGRP2, EIF3M, LST1, CORO1A, SNX6, DSTN, EFHD2, DRAP1, OCIAD1, TMBIM4, SON, IFI16, ATP6V1F, GSTK1, ITGB2, PSMB10, MXD1, RABGAP1L, IFIT2, PYCARD, GNS, RPL36AL, ARL6IP4, SH3GLB1, RPL17, ZFAND6, ARRB2, LCP2, CWC15, BST1, TRAF3IP3, CSK, HLA-DMB, SSNA1, IRF1, CRIP1, BANF1, RPL9, LGALS2, S100A12, LILRB2, TMEM176A, ARHGEF1, CYTH4, MAP3K8, UBE2I, YWHAE, PPDPF, CSNK2B, MT-ND3, TMEM147, COX17, POLR2L, IFI27, ANXA2, EVI2B, HSP90AA1, MT-CO3, NAAA, RGS18, ERICH1, TPP1, TUFM, RNASE6, C12orf57, FOLR3, RNF149, H3-3A, SCAND1, PPP1R18, COX6A1, ADA2, CDC42SE1, MARCKSL1, HLA-DMA, ADAM17, CEBPD, ACTB, UBE2L6, PLSCR1, MX2, IRF7, RAB31, BIN2, CALR, RPL18, NDFIP1, CD300A, CDKN2D, NCKAP1L, ARPC3, CREB5, RPL35, FGR, COX4I1, AP3S1, FCN1, SNRPG, FCGR3A, VAMP8, LYPD2, S1PR4, CSTA, SAMHD1, S100A8, REEP5, ZFP36L1, CDA, ANXA11, NT5C3A, RNH1, CMTM7, OST4, TBCB, H3-3B, LAPTM4A, IFIT3, SPCS2, RPL27, PRKAR1A, PSME2, CAT, RIN3, SMIM26, RAB8A, SOD2, CRTAP, LIPA, OAZ2, UBXN1, CBX3, USP15, NBEAL1, MKRN1, ITGB1, NKG7, PRDX6, EZR, MCL1, ARL4A, CSF1R, FBXL5, JUNB, PPT1

Column: cm9-137-1603-s001.xls-Supplementary_Table_5-Supplementary_Table_5_All_the_DEGs_between_HCs_and_MM; cm9-137-1603-s001.xls-Supplementary_Table_5-Unnamed_9
Genes (361): NKRF, TCF7L2, APOL1, NUCB2, RIGI, SECTM1, BRD8, GAS6, RAB27B, SELENOM, AZU1, ARPP21, ZEB1, MIB2, TUBA1A, CCSER1, CIT, HTRA1, ESPN, MPND, MRC2, IFITM1, EXOC3L1, CD3E, TCN2, SGTB, HTRA3, SH2D2A, BPI, CXCR3, CRISP3, SMCO4, IGSF6, DPYD, TRPC6, RNF207, RAB15, IFIT1, VPREB1, CYB561, NFATC2, TCL1A, STAT1, CSF2RB, OAS3, CASP7, H1-2, OLFML2B, IFITM3, MTSS1, ZNF83, DHCR24, SCIMP, SELENBP1, NPIPA3, IKZF1, FCGR3A, RFPL4AL1, CXCL9, C2, LRRC75A, PRR5L, KLF8, GPRC5D, POLR2D, CEACAM8, PADI4, SMIM24, AKAP12, IDI1, PRTN3, TOR1AIP2, PRDM8, PMP22, CTSL, SPNS3, ZNF469, CDK2, BCL2L15, CDCA7L, GFI1, GYPB, RGL1, DCHS1, SLAMF8, C1QA, CYTH4, CXCL10, PRSS53, ADGRE5, FAM193B, SLAMF7, PAX5, CFAP44, KCNQ5, HCAR3, ADAP2, DSC2, CRISP2, HHIP, ARAP2, KLRB1, ASTL, CAMP, FKBP5, FCHO2, MRPL52, BCL7A, FYB1, ACRBP, CCDC32, PLCH2, TAP1, MTO1, USP11, NEURL1B, LIAT1, DTX1, REV3L, LTF, DEFA3, NTAN1, SDC1, FARP2, ST3GAL5, CROCC, RAG2, CDK5RAP2, MTHFD2, CALHM6, CEACAM6, BCL11B, NEGR1, TFF3, RAB39A, ITPKB, SCARB2, ERG, GNG10, ZNF441, CTSG, CLEC2B, LAIR1, SLC14A1, KCNN3, CDH23, DEFA4, CYP4F3, PLEKHO2, RNF141, SLPI, NID1, FRMD3, NEURL1, UBE2L6, GIMAP6, FMNL2, BEX1, FRZB, MAD1L1, MAMLD1, PUDP, SORT1, PARP12, PRSS57, CEBPE, SH3BP2, CHI3L1, FBLN2, WDFY4, YPEL2, DENND5B, FNDC5, IRAG2, CEP89, C21orf58, DLG3, TBC1D16, PCOLCE2, IFITM2, OAS1, JCAD, H2BC4, CYGB, ARMC9, SIGLEC10, BMAL2, ACP2, PKHD1L1, B2M, SOCS2, CALML4, ZAP70, DNASE2, VMA22, PIK3AP1, M6PR, MAT2A, LCP1, TMEM8B, CALD1, IFIH1, RIPOR2, SNTB2, EPOR, SPTA1, CSK, TRPM4, PRMT9, CST7, DHCR7, APOL6, IFNAR2-IL10RB, H2BC21, MBOAT2, TNK1, GUCY1B1, ADGRG3, INPP1, CIAO2A, RFC4, TONSL, GRAP, CBS, PGLYRP1, FCGR1A, ARHGAP18, RRAS, DNAJA4, GPX3, ABCA13, USP43, ORM1, HBB, CAMK1, RCN1, CASP5, FCER1A, SPOCK2, DEFA1B, FCGR3B, ADA, LST1, EPS8, CLEC17A, IFIT1B, IGLL5, EPB42, ANKRD29, GNGT2, CACNA2D3, EGF, MYB, ACSL6, ANXA3, ABI3, MMP8, PKD2L1, COMMD7, GIMAP5, POLQ, CLC, NCF1, FCRL1, CTSC, MYCBP, FBLN5, CHIT1, ARL6IP5, TADA3, TMPRSS9, C1QB, WDR6, EPSTI1, GPR157, CCR1, ZCRB1, CTSS, EGFL8, DNTT, LCN2, CEACAM1, FBXO6, CD34, P2RX4, LILRB1, CDKN1C, BMX, GDPD5, TCN1, ARHGEF5, CAMK4, TNIP2, MSMO1, SERPING1, H2BC5, P2RX7, ETV7, CLU, SASH1, AEBP1, MAFB, SP110, GEN1, MPO, ELANE, VNN1, PTPN22, IGLL1, TMEM217, RHOC, ZMAT3, H2AC6, MCM7, GBP4, BHLHA15, SNAI3, QTGAL, TWF1, PLA2G15, PABPC1L, SPIB, ALPL, MGLL, SLC31A2, SIAE, PSAP, HBM, TBKBP1, PRRT4, FN3K, CD5, CSF3R, COL9A2, SERPINB10, CYP4F22, TUT4, SLC25A29, MDC1, GINS3, ABHD5, CCL22, PSMA4, TSPO2, GSTM1, LAP3, CEP126, ARG1, PLXNC1, GATA3, VAMP5, PTP4A3, PTGER2, LEF1, SGF29, ICAM2, RHOA, RNASE1, C1GALT1C1, KBTBD11, SUV39H1

Column: cm9-137-1603-s001.xls-Supplementary_Table_5-Unnamed_10
Genes (368): TOR1AIP2, RIGI, NKRF, STAT1, KCNN3, P2RX4, COMMD7, ARG1, BHLHA15, BPI, PLCH2, CDH23, LRRC75A, CRISP2, ARHGAP18, CBS, SLAMF8, MTO1, LTF, PLA2G15, TNK1, DTX1, PMP22, KLF8, MBOAT2, ABI3, GPX3, GEN1, NEURL1B, POLQ, H2AC18, EGFL8, RNASE1, P2RX7, HHIP, DEFA3, ARHGEF5, TCF7L2, C1QA, C21orf58, SPIB, TBC1D16, PGLYRP1, CIAO2A, CTSC, LIAT1, ERG, JCAD, MAD1L1, LAP3, ICAM2, SMIM24, FCER1A, CDCA7L, BCL7A, CHIT1, DPYD, NCOR2, CXCL10, TFF3, ASTL, RAG2, ADRA2B, CLC, GBP4, SH3BP2, USP11, SNTB2, MGLL, TXNIP, IFIT1B, ZNF441, SECTM1, KCNQ5, PRSS57, OAS3, ALPL, RAB27B, CYP4F3, TONSL, PKD2L1, LCN2, POLR2D, ST3GAL5, CLEC17A, NPIPA3, INPP1, IGLL5, ITPKB, IFITM1, REV3L, GAS6, TCL1A, CEACAM6, MYCBP, SUV39H1, FAM193B, RIPOR2, NBPF14, MRC2, ARMC9, CEACAM8, HCAR3, PABPC1L, MAFB, SLAMF7, SPTA1, FCGR3A, TBKBP1, SELENBP1, GUCY1B1, RFC4, ORM1, HTRA1, OAS1, BEX1, FBXO6, IGLL1, TADA3, IFIT1, BCL11B, BMX, ZAP70, WDFY4, ADGRG3, GFI1, GATA3, EXOC3L1, RGL1, PSMA4, VMA22, FKBP5, DCHS1, ETV7, TUBA1A, FRMD3, MCM7, YPEL2, MIB2, PRR5L, ARL6IP5, IFIH1, GINS3, CSF3R, CEACAM1, ABHD5, ACSL6, DEFA4, TUT4, ZMAT3, CTSS, SP110, LILRB1, IRAG2, EPB42, CLEC2B, H2BC5, SDC1, CSK, MMP8, DHCR24, ARAP2, CYP4F22, IDI1, SLC25A29, MSMO1, ZNF469, H2AC19, CROCC, H2BC21, CD34, FBLN2, WDR6, BMAL2, TRPM4, MTHFD2, TWF1, CRISP3, NID1, C1QB, CCDC32, CCSER1, PRMT9, OLFML2B, ACP2, GYPB, ANKRD29, ADAP2, ADA, RNF141, SERPING1, TMEM8B, GPR157, PUDP, SMCO4, PRRT4, PTPN22, ANXA3, GIMAP5, CYB561, RHOC, CIT, FCHO2, CCL22, SORT1, LOC102723407, SCIMP, SLPI, RAB39A, CTSG, EGF, RHOA, DLG3, M6PR, GIMAP6, BRD8, MDC1, PRDM8, SASH1, H2AC6, CEP89, DEFA1B, KBTBD11, PKHD1L1, ELANE, NUCB2, MRPL52, HBB, PAX5, HBM, DHCR7, FMNL2, BCL2L15, PSAP, PRTN3, DNAJA4, FCGR1A, FN3K, SIAE, PRSS53, USP43, PARP12, SPNS3, KLRB1, RNF207, CAMK4, SCARB2, HTRA3, CALML4, CYGB, PLXNC1, GNG10, ARPP21, SLC14A1, ZEB1, EPSTI1, GNGT2, CTSL, DENND5B, CD5, LCP1, IGSF6, H1-2, SGTB, CALD1, TMEM217, SELENOM, PCOLCE2, PTGER2, MAMLD1, IKZF1, CASP5, VPREB1, LST1, DNASE2, PLEKHO2, ZCRB1, SPOCK2, SNAI3, SIGLEC10, CASP7, IFITM2, COL9A2, FRZB, TRPC6, FCRL1, NEGR1, IFITM3, CDK2, TNIP2, SOCS2, CAMK1, SH2D2A, SERPINB10, QTGAL, CSF2RB, LAIR1, RCN1, FNDC5, CFAP44, PIK3AP1, TCN2, MPND, AZU1, VAMP5, TAP1, SGF29, UHRF1, GDPD5, SLC31A2, ESPN, CD3E, NFATC2, DNTT, RAB15, APOL1, GSTM1, PTP4A3, NEURL1, ABCA13, APOL6, NCF1, CLU, NPIPB3, GRAP, FCGR3B, B2M, CCR1, CXCR3, MAT2A, CAMP, CEP126, PADI4, CDK5RAP2, AGO2, ACRBP, EPS8, CDKN1C, AKAP12, AEBP1, EPOR, RRAS, CYTH4, CEBPE, RFPL4AL1, LEF1, GPRC5D, TSPO2, UBE2L6, CHI3L1, ZNF83, CXCL9, TCN1, NTAN1, CALHM6, CST7, FARP2, MYB, C1GALT1C1, MPO, FYB1, DSC2, CACNA2D3, TMPRSS9, FBLN5, VNN1, MTSS1, C2
